Source: Rummagene, which extracts columns of genes from supplementary tables. Genes are given as human symbols even where the study used another organism, and not in the table's order.

Genes (40): CBLN2, VEGFA, RDH13, PPARGC1A, PPARGC1B, CPNE5, BDKRB2, AGT, AMPD1, AGTR1, IL6, PPARA, COL5A1, NOS3, TRHR, BDNF, PTPRK, NFATC4, NGF, CREB1, VDR, EPAS1, ACE, PPARG, GABPB1, MSTN, TERT, NGFR, HIF1A, CNTF, COMT, SCN9A, CPT2, CNTN4, PYGM, CRP, ACTN3, ADRA2A, ACVR1B, ADRB2
Column: ACTA-91-12.nxml--Gene
Caption: variants with potential influence on key performance indicators in both endurance and power sports (**Table 1**)  Genetic polymorphisms associated with sport performanceACEACTN3ADRB2BDKRB2COL5A1CRPGABPB1PPARAPPARGC1AVEGFAADRA2AAMPD1EPAS1NFATC4NOS3AGTIL6TRHRVDRPPARGC1BPPARGHIF1APTPRKTERTRDH13CBLN2CPNE5CNTN4LINC00305, LINC01924AGTR1MIR499AMIR4513MIR149MIR27ACREB1CPT2PYGMCNTFACVR1BNGFBDNFNGFRMSTNSCN9ACOMT

Paper: PMC8023127
